Paper: PMC11199577
Gene lists read by software from the paper's tables and supplementary files (Rummagene). Names were converted to human gene symbols, whatever the organism studied; row order is not kept.

Column: 41598_2024_Article_64846.nxml-Table_2-Expression_features; 41598_2024_64846_MOESM5_ESM.xlsx-Sheet1-Unnamed_12
Genes (38): SLC24A2 FXYD2 OPRD1 ELFN1 NEFL ARG2 HCN4 RASGRP1 TFCP2L1 PCOLCE2 GLRA1 NIPAL4 COMP SLC2A2 CNTN5 CLTRN KCNA1 REEP1 LRRC2 RHOT1 BARX1 FOXE1 PRELP NOTUM CHL1 GAD1 FSTL4 PLA1A SV2B LSAMP GCNT4 CPXM2 ARL4C GABRA2 GRAMD2B DKK3 MPP1 CACNG5
